Paper: PMC10553194
Source: Rummagene, which extracts columns of genes from supplementary tables. Genes are given as human symbols even where the study used another organism, and not in the table's order.

Column: medi-102-e35365-s001.xlsx-Supplementary_Table_1-Gene_symbol
Genes (1416): A2M, ABCB1, ABCC2, ABCE1, ABCF1, ABCF2, ABCF3, ABCG2, ABI1, ABI2, ACAA1, ACAA2, ACACA, ACAT2, ACBD3, ACE, ACLY, ACO1, ACOT7, ACP1, ACSL3, ACSL5, ACTA1, ACTA2, ACTB, ACTC1, ACTG2, ACTN1, ACTN2, ACTN4, ACTR1A, ACTR1B, ACTR2, ACTR3, ADAM10, ADAM15, ADAM17, ADAM9, ADD1, ADGRE5, ADSL, AGO2, AGR2, AGR3, AGRN, AHCY, AHNAK, AHSG, AIMP1, AIMP2, AKR1A1, AKR1B10, AKR7A2, AKR7A3, ALB, ALCAM, ALDH16A1, ALDH1A1, ALDH3A1, ALDH7A1, ALDOA, ALPP, ALYREF, ANKFY1, ANKRD28, ANP32A, ANPEP, ANXA1, ANXA11, ANXA13, ANXA2, ANXA3, ANXA4, ANXA5, ANXA6, AOC1, AP1B1, AP1G1, AP1M2, AP2A1, AP2A2, AP2B1, AP2M1, AP3B1, APEH, API5, APLP2, APMAP, APOA1, APOC3, APP, APRT, ARF1, ARF3, ARF4, ARF5, ARF6, ARFGEF2, ARFIP1, ARHGAP35, ARHGDIA, ARID1A, ARMC6, ARPC2, ARPC3, ARPC4, ARPC5L, ARRDC1, ARVCF, ASAP1, ASNS, ATL2, ATP1A1, ATP1A2, ATP1A3, ATP1A4, ATP1B1, ATP1B3, ATP2A2, ATP2B1, ATP2B2, ATP2B4, ATP2C1, ATP4A, ATP6AP2, ATP6V0A1, ATP6V1A, ATP6V1E1, ATP6V1H, B2M, B4GALT4, BAG5, BAG6, BAIAP2, BAIAP2L1, BANF1, BASP1, BCAM, BCAP31, BIN1, BMP4, BRD4, BRI3BP, BROX, BSG, BUB3, C12orf57, C1orf116, C2CD5, C5, C5orf15, C9, CA9, CAD, CALM1, CALM3, CALU, CAMK2D, CAND1, CANT1, CANX, CAP1, CAPN1, CAPN2, CAPNS1, CAPZA1, CAPZA2, CBR1, CBR3, CBX3, CC2D1A, CCAR1, CCAR2, CCDC47, CCDC50, CCT2, CCT3, CCT4, CCT5, CCT6A, CCT7, CCT8, CD151, CD2AP, CD44, CD46, CD47, CD55, CD58, CD59, CD5L, CD63, CD81, CD82, CD9, CD99, CDC16, CDC27, CDC42, CDC42BPB, CDC42BPG, CDCP1, CDH1, CDH17, CDH3, CDHR2, CDK1, CEACAM1, CEACAM5, CEL, CEMIP, CEP55, CES2, CFL1, CFL2, CHD4, CHLSN, CHMP1A, CHMP2A, CHMP2B, CHMP4B, CHMP4C, CHMP5, CHMP6, CHP1, CIB1, CKAP4, CKAP5, CKB, CLDN2, CLDN3, CLDN4, CLDN7, CLDND1, CLIC1, CLIC4, CLSTN1, CLTA, CLTB, CLTC, CLTCL1, CLU, CNKSR2, CNKSR3, CNNM2, CNNM3, CNOT12, CNPY2, COCH, COG4, COL12A1, COPA, COPB1, COPB2, COPE, COPG1, COPS3, COPS4, COPS6, COPS8, COPZ1, CORO1C, COX4I1, COX5B, CP, CPNE2, CPNE3, CPNE5, CPOX, CRB3, CRK, CRKL, CRYZ, CRYZL1, CS, CSE1L, CSNK2A1, CSNK2A2, CSNK2B, CSPG4, CSRP1, CST3, CSTB, CSTF1, CTH, CTNNA1, CTNNA2, CTNNB1, CTSD, CTTN, CUL1, CUL4A, CUL4B, CUL5, CXADR, CYB5A, CYFIP1, CYSTM1, DAAM1, DAG1, DCAF7, DCD, DCTN2, DCTPP1, DCUN1D3, DDAH1, DDAH2, DDRGK1, DDX18, DDX19A, DDX46, DDX6, DEK, DERA, DHCR24, DHFR, DHRS7, DHX30, DHX36, DHX9, DIAPH3, DIMT1, DIP2A, DIP2B, DIP2C, DLAT, DLG1, DLG3, DMBT1, DMD, DNAJA1, DNAJA2, DNAJB1, DNAJC13, DNAJC2, DNM1L, DNM2, DNMT1, DNPEP, DOCK7, DPEP1, DPP3, DPP4, DPP7, DPYSL2, DPYSL3, DSG1, DSG2, DSG3, DSP, DTX3L, DYNC1H1, DYNLL1, ECHDC1, EDC3, EDIL3, EEF1A1, EEF1A2, EEF1D, EEF1E1, EEF2, EFHD2, EFNB1, EFR3A, EFTUD2, EGFR, EHD1, EHD3, EHD4, EIF1AY, EIF2A, EIF2S1, EIF2S2, EIF2S3, EIF3A, EIF3C, EIF3F, EIF3I, EIF3K, EIF3L, EIF3M, EIF4A2, EIF4A3, EIF6, EML4, ENO1, ENO2, ENO3, ENPP3, EPB41L1, EPB41L2, EPB41L4B, EPB41L5, EPCAM, EPHA2, EPHA4, EPHA5, EPHB1, EPHB2, EPHB3, EPHB4, EPPK1, EPS8, EPS8L1, EPS8L2, EPS8L3, ERBB2, ERLIN1, ERLIN2, ERP29, ERP44, ESD, ESYT1, ESYT2, ETF1, EXOC1, EXOC7, EXOC8, EXOSC1, EZR, F11R, F2, F5, F7, FABP5, FAM120A, FAM3C, FARP1, FARSA, FAS, FASLG, FASN, FAT1, FBP1, FCGBP, FDFT1, FDPS, FEN1, FGFBP1, FKBP1A, FLII, FLNA, FLNB, FLOT1, FLOT2, FLVCR1, FN1, FN3K, FRAT1, FTSJ3, FUBP3, FUCA1, FUS, FUT8, FXR1, FXR2, FYCO1, FYN, FZD7, G6PD, GAA, GAK, GALNT7, GAPDH, GAR1, GART, GAS6, GBF1, GC, GDF15, GDI2, GEMIN5, GFPT1, GGCT, GGH, GGT1, GIPC1, GLA, GLG1, GMDS, GNA11, GNA13, GNAI2, GNAI3, GNAS, GNB1, GNB2, GNB3, GNB4, GNE, GNG12, GNL3, GNPNAT1, GOLGA2, GOLGA3, GOLGA5, GOLGA7, GOLGB1, GOLIM4, GOLM1, GOLPH3, GOT1, GOT2, GPA33, GPC1, GPC4, GPI, GPRC5A, GPRC5C, GPS1, GPX2, GRB2, GRHPR, GSN, GSR, GSTK1, GSTP1, GTF3C5, GTPBP1, GYS1, HADHA, HAPLN1, HAT1, HDAC1, HDGF, HDLBP, HEBP1, HEPH, HGS, HINT3, HM13, HMGB1, HMGB2, HMGCS1, HNRNPA0, HNRNPA2B1, HNRNPA3, HNRNPAB, HNRNPC, HNRNPD, HNRNPDL, HNRNPF, HNRNPH1, HNRNPH3, HNRNPK, HNRNPL, HNRNPR, HNRNPU, HNRNPUL2, HP, HP1BP3, HPCAL1, HPR, HPX, HRAS, HSD17B4, HSH2D, HSP90AA1, HSP90AB1, HSP90B1, HSPA1L, HSPA2, HSPA4, HSPA5, HSPA6, HSPA9, HSPB1, HSPD1, HSPE1, HSPG2, HSPH1, HYOU1, ICAM2, IDH1, IDI1, IFITM1, IFITM2, IFITM3, IGF2BP2, IGH, IGK, IGSF3, IGSF8, ILF2, ILF3, ILK, IMPDH2, INF2, IPO5, IPO8, IQGAP1, IQGAP2, IST1, ITCH, ITGA2, ITGA3, ITGA6, ITGA9, ITGAV, ITGB1, ITGB3, ITGB4, ITGB5, ITM2C, ITPRIPL2, JAG1, JUP, KHSRP, KIF21A, KIF23, KIF2A, KLC1, KLC2, KLC4, KLK6, KPNA2, KPNB1, KRAS, KRR1, KRT1, KRT10, KRT13, KRT14, KRT15, KRT16, KRT18, KRT19, KRT2, KRT20, KRT24, KRT25, KRT27, KRT3, KRT31, KRT38, KRT4, KRT5, KRT6A, KRT6B, KRT7, KRT72, KRT75, KRT76, KRT77, KRT79, KRT8, KRT9, KTN1, LAMA5, LAMB1, LAMB2, LAMB3, LAMC1, LAMP1, LAP3, LAS1L, LASP1, LDHA, LDHB, LDLR, LFNG, LGALS3, LGALS3BP, LGALS4, LIMA1, LIN7A, LIN7C, LMAN2, LMBRD1, LRBA, LRP4, LRP5, LRP6, LRPPRC, LRRC47, LRRFIP1, LRSAM1, LSR, LTA4H, LTBP1, LYAR, LYN, LYPLA2, LYZ, MACF1, MAGED2, MAN1A1, MANF, MAP4K4, MAPK1IP1L, MARCKS, MARCKSL1, MARK2, MASP1, MATN2, MATR3, MDH2, MEP1A, MEP1B, METAP2, METRNL, MFGE8, MIF, MINK1, MISP, MITD1, MLEC, MLF2, MMP7, MOB1B, MOV10, MPZL2, MRTO4, MSH2, MSN, MST1R, MTA2, MTCH2, MTHFD1, MTTP, MUC13, MUC16, MUC17, MVB12A, MVB12B, MVP, MYADM, MYCBP2, MYDGF, MYH10, MYH11, MYH14, MYH9, MYL12B, MYL6, MYL6B, MYO16, MYO1A, MYO1B, MYO1C, MYO1D, MYO1E, MYO5A, MYO5B, MYO6, MYO7A, MYO9B, MYOF, NAA10, NAA15, NAA16, NAB2, NACA, NAE1, NANS, NAP1L1, NAPA, NAPG, NAPRT, NCALD, NCAPD2, NCAPH, NCBP1, NCK1, NCKAP1, NCOA4, NCSTN, NDRG1, NEDD4, NEDD4L, NEDD8, NF1, NHERF1, NHP2, NHS, NHSL3, NIFK, NME1, NMT1, NOP16, NOP2, NOSTRIN, NOTCH1, NOTCH2, NPM1, NPNT, NPTN, NQO1, NRAS, NRP1, NSFL1C, NT5E, NUCB2, NUDC, NXF1, OCLN, OLA1, OLFM4, OLFML3, OLR1, OSBP, P2RX5, P4HB, PABPC1, PABPC4, PACSIN2, PACSIN3, PAFAH1B1, PAICS, PAK6, PALS1, PAPSS2, PARK7, PARP1, PARP14, PARP4, PCBP1, PCBP2, PCID2, PCK1, PCNA, PCSK6, PCSK9, PCYT1B, PDCD10, PDCD6, PDCD6IP, PDIA3, PDIA4, PDIA6, PDXDC1, PDXK, PEBP1, PEF1, PES1, PFDN4, PFKL, PFKP, PFN1, PGAM1, PGK1, PGLS, PHB1, PHB2, PHF5A, PHGDH, PHLDA2, PICALM, PIGR, PIK3R1, PIN4, PIP4K2A, PITPNB, PKM, PKN2, PKP3, PLAA, PLAT, PLAUR, PLCB3, PLEC, PLEKHB2, PLG, PLOD3, PLS1, PLS3, PLSCR1, PLXNA1, PLXNA3, PLXNB2, PNKP, PNP, POLD1, POLR1D, POLR2A, POLR2B, POLR2C, POP1, PPA1, PPFIA3, PPFIBP1, PPIA, PPIB, PPIL1, PPL, PPP1CA, PPP1CC, PPP1R21, PPP2CA, PPP2R1A, PPP2R1B, PPP2R2A, PPP3CA, PPP4C, PPP6C, PPT1, PRDX1, PRDX2, PRDX3, PRDX4, PRDX5, PRDX6, PRKAR2A, PRKCSH, PRKDC, PRKRA, PROCR, PROM1, PROM2, PRP4K, PRPF19, PRPF40A, PRPF6, PRRG1, PRSS22, PRSS23, PRSS8, PSAP, PSAT1, PSMA1, PSMA2, PSMA3, PSMA4, PSMA5, PSMA7, PSMB2, PSMB3, PSMB5, PSMB6, PSMB8, PSMC3, PSMC4, PSMC5, PSMC6, PSMD11, PSMD12, PSMD13, PSMD3, PSMD4, PSMD5, PSMD6, PSMD9, PSME3, PSME4, PTER, PTGES3, PTGFRN, PTK7, PTP4A1, PTP4A2, PTPN23, PTPRF, PTPRJ, PTTG1IP, PYGB, PYGL, PYGM, QNG1, QPCT, QSOX1, RAB10, RAB11A, RAB11B, RAB13, RAB14, RAB15, RAB18, RAB1A, RAB1B, RAB20, RAB21, RAB23, RAB25, RAB27B, RAB2A, RAB33B, RAB35, RAB3GAP1, RAB4B, RAB5A, RAB5B, RAB5C, RAB6A, RAB6B, RAB7A, RAB8A, RAB8B, RABGAP1, RAC1, RAC2, RAC3, RACGAP1, RAD21, RAD23B, RAD50, RALA, RALB, RAN, RANBP2, RANGAP1, RAP1A, RAP1B, RAP2A, RAP2B, RAP2C, RBBP4, RBBP7, RBM25, RBM28, RCC1, RCC2, RCN1, RCN2, RDX, RECQL, REG4, RFC4, RHBDF2, RHOA, RHOB, RHOBTB3, RHOC, RHOF, RHOG, RHOQ, RNASE4, RNF213, RNF40, RNH1, RNPEP, RNPS1, ROCK2, ROR1, RPA2, RPL10A, RPL11, RPL12, RPL15, RPL19, RPL22L1, RPL23A, RPL24, RPL3, RPL30, RPL34, RPL35, RPL35A, RPL6, RPL7, RPL8, RPL9, RPLP0, RPLP1, RPLP2, RPN1, RPS10, RPS11, RPS12, RPS14, RPS15, RPS15A, RPS16, RPS17, RPS18, RPS2, RPS21, RPS23, RPS24, RPS25, RPS27, RPS27A, RPS28, RPS3, RPS4X, RPS4Y1, RPS6KA1, RPS6KA3, RPS7, RPS8, RPS9, RRAS, RRAS2, RRP12, RRP9, RTCB, RTN4, RUFY1, RUVBL1, RUVBL2, S100A10, S100A11, S100A14, S100A16, S100A6, S100P, SACK1F, SACK1H, SAMHD1, SAR1A, SART3, SCAMP3, SCARB1, SCARB2, SCRIB, SCRN1, SCYL1, SDC1, SDC4, SDCBP, SDF2L1, SDF4, SEC16A, SEC22B, SEC23B, SEC24C, SEC24D, SELENBP1, SERINC1, SERINC5, SERPINA1, SERPINB1, SERPINB6, SERPINE2, SERPINF1, SET, SETD4, SF3A3, SF3B1, SF3B2, SF3B3, SFN, SGTA, SH3BP4, SH3KBP1, SHC1, SI, SIGIRR, SKIC3, SKP1, SLC12A2, SLC12A7, SLC16A1, SLC19A1, SLC1A1, SLC1A3, SLC1A4, SLC1A5, SLC20A1, SLC20A2, SLC25A4, SLC25A5, SLC25A6, SLC26A6, SLC29A1, SLC29A2, SLC2A1, SLC2A3, SLC38A2, SLC39A10, SLC39A14, SLC39A6, SLC3A1, SLC3A2, SLC44A1, SLC44A2, SLC44A4, SLC4A7, SLC5A6, SLC6A6, SLC6A8, SLC6A9, SLC7A1, SLC7A5, SLC7A8, SLK, SMARCE1, SMC2, SMC4, SMC5, SMCHD1, SMPDL3B, SMTN, SMU1, SNAP23, SND1, SNF8, SNRNP200, SNRNP70, SNRPD1, SNRPD2, SNRPD3, SNRPE, SNRPG, SNRPN, SNTB1, SNTB2, SNX4, SNX6, SOD1, SORBS3, SORD, SORL1, SORT1, SPAG1, SPAST, SPEN, SPTAN1, SPTBN1, SQSTM1, SRC, SRGAP1, SRI, SRP14, SRP68, SRP9, SRPK1, SRPK2, SRRM2, SRRT, SRSF10, SRSF3, SRSF7, SSBP1, SSR4, SSRP1, ST13, ST14, STAM, STAM2, STAMBP, STAT1, STAU2, STEAP3, STIP1, STK24, STK26, STRBP, STRN3, STUB1, STX10, STX3, STX4, STX7, STXBP2, STXBP3, SVIP, SYNCRIP, TACSTD2, TAGLN2, TAOK1, TARDBP, TAX1BP1, TBC1D10A, TBCA, TBCD, TBK1, TCAF1, TCOF1, TENM3, TEP1, TEX10, TF, TFRC, TGFBI, THAP11, THBS1, THOC1, THOC5, THOC6, TIMP2, TINAGL1, TIPRL, TJP2, TKFC, TKT, TLN1, TM9SF2, TM9SF3, TMED1, TMED2, TMED4, TMEM165, TMEM200A, TMEM45B, TMEM51, TMPO, TMPRSS2, TNFRSF10D, TNFSF10, TNIK, TNPO1, TNPO3, TNS4, TOE1, TOLLIP, TOM1L2, TOMM22, TOP1, TOP2A, TOP2B, TPI1, TPM1, TPM3, TPM4, TPP2, TRAP1, TRAPPC3, TRIM25, TRIM26, TRIP10, TRIP12, TRMT1L, TRMT2A, TSG101, TSLIG3B, TSPAN1, TSPAN14, TSPAN15, TSPAN6, TSPAN8, TSR1, TTLL12, TTN, TTYH3, TUBA1A, TUBA1B, TUBA1C, TUBA4A, TUBA4B, TUBA8, TUBB, TUBB1, TUBB2A, TUBB2B, TUBB3, TUBB4A, TUBB4B, TUBB6, TUBG1, TUBGCP3, TUFM, TXLNA, TXN, TXNRD1, U2AF1L4, UBA1, UBA52, UBA6, UBB, UBC, UBE2M, UBE2N, UBE2V2, UBE3A, UBL3, UBR4, UBTD2, UCHL3, UEVLD, UFL1, UGDH, UGP2, UNC45A, UPF1, UQCRC2, USO1, USP5, USP6NL, USP7, USP9X, UTP14A, UTRN, VAMP1, VAMP2, VAMP3, VAMP7, VAMP8, VAPB, VASP, VAT1, VCL, VCP, VIL1, VPS13C, VPS25, VPS26A, VPS28, VPS35, VPS36, VPS37B, VPS37C, VPS4B, VPS51, VTA1, WDR1, WDR5, XPO7, XRCC5, XRCC6, XRN2, YBX1, YBX3, YES1, YIPF6, YWHAB, YWHAE, YWHAG, YWHAH, YWHAQ, YWHAZ, ZC3HAV1, ZDHHC20, ZDHHC5, ZFC3H1, ZNF792, ZZEF1
